Paper: PMC12611787 (part 7 of 14)
Source: Rummagene, which extracts columns of genes from supplementary tables. Genes are given as human symbols even where the study used another organism, and not in the table's order.

Column: 41587_2024_2512_MOESM4_ESM.xlsx-B4_nucleus-external_gene_name
Genes (1718): AAAS, AAGAB, AARSD1, ABCB8, ABCG2, ABHD14B, ABHD5, ABI1, ABTB2, ACAD11, ACADVL, ACBD5, ACHE, ACOT13, ACOT7, ACP3, ACR, ACRBP, ACSL5, ACSL6, ACSS2, ACTL7A, ACTRT3, ADAM10, ADAP1, ADD2, ADH5, ADI1, ADIG, ADK, ADRM1, AFAP1L1, AFMID, AGBL5, AGGF1, AGL, AGPAT3, AGPAT5, AGPS, AGTPBP1, AIF1, AIFM1, AIMP2, AIPL1, AK7, AKAP3, AKAP4, AKAP6, AKAP7, AKIP1, AKIRIN1, AKIRIN2, AKR1B1, ALAD, ALAS1, ALB, ALDH1A1, ALDH1B1, ALDH3A2, ALDH7A1, ALDOB, ALG2, ALKBH4, ALKBH6, ALOX5, ALOX5AP, ALPK2, ALPK3, ALS2, AMDHD2, AMER1, AMFR, AMIGO2, AMOTL1, ANAPC11, ANAPC13, ANAPC15, ANAPC16, ANAPC2, ANAPC4, ANAPC5, ANAPC7, ANK1, ANKRD11, ANKRD12, ANKRD2, ANKRD23, ANKRD28, ANKRD37, ANKRD55, ANKS1A, ANKS1B, ANO2, ANO7, ANXA5, AP1AR, AP3B2, AP5S1, APAF1, APBA1, APBA3, APBB2, APCS, APEH, APEX2, APLP2, APOA1, APOE, APPBP2, APPL1, APPL2, APRT, AQP1, AREL1, ARG1, ARHGAP17, ARHGAP22, ARHGAP28, ARHGAP39, ARHGEF10, ARHGEF7, ARK2C, ARK2N, ARL2, ARL3, ARL4A, ARL4D, ARL6IP4, ARMC12, ARVCF, ASB10, ASL, ASPA, ASPH, ASPM, ASPSCR1, ASRGL1, ASS1, ATAD5, ATE1, ATG16L2, ATOSB, ATPAF2, ATRAID, ATRIP, AURKAIP1, AURKC, AZIN2, B9D2, BAALC, BAG1, BAG5, BAIAP2L1, BBS4, BBS7, BCAS1, BCAS3, BCAT2, BCCIP, BCDIN3D, BCHE, BCL2L10, BCL2L12, BCL2L15, BCL7A, BDH1, BECN1, BEX4, BIRC7, BIVM, BKGD, BLMH, BLOC1S2, BLTP1, BMP2K, BNIP1, BNIP2, BNIP3L, BNIPL, BOK, BRAT1, BRMS1L, BRSK1, BTBD10, BTBD7, BTBD8, BTD, BUB1, BUB1B, C12orf71, C16orf46, C16orf78, C19orf33, C19orf47, C19orf53, C1orf174, C2CD2, C2CD4B, CABLES1, CABYR, CALB1, CALB2, CALCA, CALCOCO2, CAMK1, CAMK2N2, CAND2, CAPN10, CAPN2, CAPN7, CAPZA3, CASP12, CASP14, CASP2, CASP6, CASR, CAST, CATIP, CAV2, CBR1, CBR3, CBS, CBY1, CCDC106, CCDC110, CCDC174, CCDC181, CCDC51, CCDC85B, CCDC86, CCDC89, CCDC91, CCHCR1, CCIN, CCNB1IP1, CCNDBP1, CCNF, CCNG1, CCNH, CCNJ, CCNJL, CCNK, CCNL2, CCNO, CCS, CD44, CD79B, CDC14A, CDC14C, CDC16, CDC20, CDC23, CDC25A, CDC25C, CDC26, CDC27, CDC7, CDCA4, CDCA5, CDCA7, CDCA8, CDK10, CDK14, CDK20, CDK5R1, CDKL1, CDKL2, CDKL3, CDKL5, CDKN1C, CDT1, CELSR1, CEMIP, CENPU, CEP164, CEP170, CEP20, CEP290, CEP350, CEP43, CEP57, CEP70, CEPT1, CERKL, CERT1, CFAP20DC, CFAP263, CFAP68, CFH, CFI, CFL2, CGRRF1, CHCHD1, CHEK2, CHFR, CHID1, CHP2, CHRNA4, CHTF18, CHTF8, CHURC1, CIAPIN1, CIART, CIDEA, CIDEC, CIMAP3, CIMIP2A, CIMIP2C, CINP, CIPC, CLASRP, CLCC1, CLDN19, CLEC3B, CLGN, CLIC3, CLIC4, CLINT1, CLK1, CLK2, CLK3, CLK4, CLN3, CLN6, CLNS1A, CLP1, CLSPN, CLSTN1, CMIP, CMPK1, CMPK2, CMTM2, CMTM3, CMTR1, CMTR2, CNEP1R1, CNOT10, CNOT11, CNOT12, COASY, COG3, COLEC10, COMMD5, COPE, COPS3, COPS4, COPS6, COPS7A, COPS7B, COPS8, COQ7, COTL1, COXFA4L3, CPD, CPS1, CPTP, CRABP2, CRACR2A, CRADD, CRBN, CRCP, CRHBP, CRIPTO, CRISP1, CRYAA, CRYBA1, CRYGB, CRYGC, CRYGD, CSNK2A2IP, CSPP1, CST3, CSTA, CSTPP1, CTC1, CTDNEP1, CTDP1, CTDSP1, CTDSP2, CTDSPL, CTDSPL2, CTNND2, CTSA, CTSB, CTSG, CUEDC2, CUL3, CUL4A, CUL5, CUL7, CUTC, CWC27, CXADR, CXorf49B, CYB5R2, CYTIP, DAB2, DACT1, DAG1, DARS2, DAZAP2, DBF4, DBI, DCAF17, DCAF8, DCK, DCLK3, DCLRE1B, DCP1B, DCUN1D4, DCXR, DDI2, DDIAS, DEDD, DEDD2, DEF6, DENND2B, DENND4B, DEPDC1, DEPDC5, DESI1, DET1, DFFA, DGUOK, DHCR7, DHRS4, DIP2A, DIP2B, DISC1, DLC1, DLGAP5, DLST, DMD, DMP1, DMPK, DNAAF1, DNAAF11, DNAJB11, DNAJB2, DNAJB4, DNAJB5, DNAJB6, DNAJB8, DNAJB9, DNAJC27, DNAJC7, DNASE1, DNASE1L3, DNPEP, DNPH1, DNTT, DOCK1, DOK1, DONSON, DPH1, DPH3, DPM1, DPP3, DPP8, DPPA4, DPY19L2, DSCC1, DTL, DTNBP1, DUSP14, DUSP18, DUSP21, DUSP22, DUSP23, DUSP26, DXO, DYNLL1, DYNLL2, DYNLT3, DYNLT4, DYRK2, DYRK3, EAF1, EAPP, ECI2, ECT2, EDRF1, EEF1E1, EEPD1, EFCAB6, EFNB1, EHHADH, EI24, EID3, ELL, ELL2, ELL3, ELP5, EMC2, EME1, ENG, ENOPH1, ENTPD7, EPHA6, EPM2A, EPM2AIP1, EPN1, EPN2, EPN3, EQTN, ERCC8, ERRFI1, ESD, ESPL1, ETHE1, EVC2, EVI5, EXO5, F8A3, FABP4, FABP7, FADS1, FAHD1, FAM107A, FAM110C, FAM111A, FAM120B, FAM162A, FAM169A, FAM209B, FAM220A, FAM3B, FAM50B, FAM53A, FAM76B, FANCB, FANCC, FANCE, FANCF, FANCI, FASTK, FAT1, FAT2, FBXL14, FBXL3, FBXL4, FBXO22, FBXO3, FBXO38, FBXO43, FBXO6, FBXO7, FBXO8, FCF1, FDPS, FEM1B, FERMT2, FGD2, FHIT, FIBP, FIGN, FIGNL1, FILIP1L, FKBP4, FKBP6, FKTN, FLII, FLT3, FMN1, FMN2, FMO5, FNDC8, FNIP2, FRA10AC1, FRK, FSBP, FSD1, FSTL3, FTH1, FTMT, FTO, FUNDC2, FYRD1, FZR1, G6PD, GAB3, GABRB1, GADD45GIP1, GAPDHS, GARIN2, GARIN3, GARIN4, GARRE1, GBP2, GBP4, GCH1, GCHFR, GCK, GCKR, GDAP1, GEM, GEMIN6, GEMIN7, GEMIN8, GET3, GGA1, GGH, GGN, GGNBP2, GHDC, GHRHR, GID8, GIMAP8, GINS1, GINS2, GINS3, GINS4, GIT2, GLCCI1, GLE1, GLRX, GLRX2, GLRX5, GLUL, GMNC, GNL1, GNPDA2, GNPTAB, GOLGA3, GOLGA4, GOLIM4, GORAB, GOT1, GPC6, GPRASP1, GPRASP2, GPRASP3, GPRC5B, GPRIN1, GPRIN3, GPSM2, GPX1, GRAP2, GRIK4, GRK5, GSTM3, GSTO1, GTF2H5, GTPBP10, GTPBP3, GZMA, H2AP, HACE1, HADH, HAMP, HARBI1, HAUS2, HAUS7, HAX1, HCFC1R1, HECTD2, HECTD3, HECW1, HECW2, HEMGN, HERC2, HERC4, HERC6, HEXD, HINT3, HIPK1, HIPK3, HMBS, HMGCS1, HNMT, HORMAD1, HORMAD2, HPN, HPSE, HSD11B1, HSD17B1, HSPA4, HSPA4L, HSPB2, HSPB3, HSPB6, HSPB7, HSPB8, HSPB9, HTRA2, HTT, HUS1, HUS1B, HYLS1, HYPK, ICA1L, IDE, IDH3B, IDH3G, IER3, IER5L, IFI35, IFITM3, IFRD1, IFRD2, IFT38, IGFALS, IGFBP3, IGFN1, IKBKE, IL16, IL33, ILK, INCA1, INF2, INIP, INTS1, INTS2, INTS5, INTS8, INVS, IPO11, IPO13, IPO8, IPO9, IQCB1, IQSEC1, IQSEC2, IQSEC3, IRAG2, IRAK1BP1, ISOC2, ITFG2, ITGB1BP1, IZUMO4, KANSL1L, KASH5, KATNA1, KATNB1, KATNBL1, KATNIP, KAZN, KCNH2, KCNJ11, KCTD10, KCTD13, KHK, KIAA0513, KIAA1143, KIF18A, KIF18B, KIF23, KIF2B, KIF2C, KIF4A, KIF6, KIFAP3, KLHDC10, KLHDC2, KLHL20, KLHL7, KLK1, KLK6, KPNA1, KPNA3, KPNA6, KPNA7, KRT1, KRT13, KRT14, KRT15, KRT16, KRT18, KRT4, KRT5, KRT7, KRT73, LAGE3, LANCL1, LANCL2, LAP3, LBH, LDHAL6B, LDHC, LEMD2, LENG1, LGALS12, LHPP, LIG1, LIG4, LIMK1, LIMK2, LIN52, LIN9, LONP2, LOX, LPP, LRCH4, LRGUK, LRIF1, LRRC10, LRRC41, LRRC56, LRRCC1, LTA4H, LTC4S, LYRM4, LYZL4, MAB21L1, MAB21L2, MAD2L1, MAD2L1BP, MAEA, MAF1, MAGED2, MAGOHB, MAN1A2, MAP1S, MAP2, MAPK15, MAPK4, MAPK6, MAPKAP1, MARVELD1, MASTL, MAT2B, MBD3L1, MBP, MC1R, MC4R, MCC, MCM10, MCM3AP, MCM8, MCM9, MCMBP, MDFIC, MECR, MEGF8, MEI4, MEIG1, MEMO1, METTL21C, METTL22, MFSD8, MGME1, MGRN1, MGST1, MGST2, MGST3, MICAL2, MICAL3, MID1IP1, MIDN, MIPOL1, MLF1, MLF2, MMP2, MMS22L, MND1, MNS1, MOAP1, MOB2, MOCS2, MON2, MORN3, MOSPD1, MPC2, MPLKIP, MPO, MPP4, MPV17, MRO, MRPL28, MRPL40, MRPS14, MRPS18B, MRPS26, MSRA, MSRB1, MTAP, MTCH2, MTRR, MTUS1, MUS81, MUSTN1, MUTYH, MVB12A, MVB12B, MVP, MYCBP2, MYCT1, MYG1, MYO10, MYO16, MYO1C, MYO6, MYOZ1, MYPN, NAA11, NAA20, NAA38, NACAD, NAE1, NAMPT, NARF, NAV2, NAV3, NCAPG2, NCAPH, NCAPH2, NCF2, NCKIPSD, NDEL1, NDRG1, NDUFA13, NDUFAF3, NDUFAF6, NDUFB4, NDUFB5, NDUFS2, NECAB1, NEDD8, NEDD9, NEIL1, NEK1, NEK11, NEK4, NEK7, NELFA, NELFB, NELL1, NET1, NFATC2IP, NFS1, NFU1, NGLY1, NHEJ1, NHERF2, NHLRC1, NICN1, NIPSNAP3A, NIT1, NLE1, NLRP5, NLRP6, NMNAT1, NMRAL1, NOL3, NOL4, NOL4L, NOS1AP, NOSTRIN, NPC1, NPEPL1, NPEPPS, NPLOC4, NPTXR, NQO2, NR2C2AP, NRAP, NRBF2, NREP, NRIP2, NRM, NSMCE4A, NSMF, NT5C, NTAN1, NTAQ1, NTHL1, NUAK1, NUB1, NUBP2, NUDCD1, NUDT12, NUDT6, NUGGC, NUP107, NUP133, NUP188, NUP214, NUP35, NUP37, NUP43, NUP62, NUTM1, NXN, NXNL1, NXT1, NXT2, OAZ2, OAZ3, OCM2, ODAD2, ODAM, ODF1, OGFOD1, OGFR, OGG1, OIT3, OLR1, OMP, OR10A2, OR10A3, OR10A4, OR10A5, OR10G3, OR13J1, OR14K1, OR1F1, OR1Q1, OR2B2, OR2C1, OR2D2, OR2M5, OR3A3, OR4D6, OR4K1, OR4K14, OR4K15, OR4K2, OR51I1, OR51Q1, OR5AU1, OR5C1, OR5F1, OR5I1, OR5M9, OR6F1, OR7G1, OR7G2, OR7G3, OR8J3, OR8K1, OR9K2, ORC4, ORC5, ORC6, OSBP, OSBPL1A, OSBPL3, OSBPL6, OSBPL8, OSGEP, OSTM1, OTUB1, OTUB2, OVCA2, OXR1, P4HA2, PACRG, PAFAH1B2, PALB2, PALLD, PALM, PANK1, PARPBP, PARVA, PASK, PCBD2, PCDHA2, PCIF1, PCLO, PCM1, PDC, PDCD5, PDCD7, PDE4DIP, PDIK1L, PDLIM7, PDS5A, PDXK, PDZD2, PDZD7, PEDS1-UBE2V1, PEF1, PERM1, PEX19, PEX3, PFDN2, PFDN4, PFDN6, PGAM1, PGAM2, PGAP2, PGBDF, PGD, PGK2, PGRMC1, PHACTR1, PHACTR3, PHLDA1, PID1, PIK3R4, PIN4, PIP, PISD, PITHD1, PITPNC1, PJA1, PKIA, PKMYT1, PKP3, PLAC8, PLD4, PLEKHA1, PLEKHA2, PLEKHF1, PLEKHO1, PLIN2, PLK5, PLXNA1, PM20D2, PMCH, PNCK, PNKD, PNMA1, PNMA2, PNMA3, PNP, PNPLA7, PNRC2, POLA2, POLB, POLD2, POLD3, POLDIP2, POLE2, POLG2, POLI, POLM, POLN, POLR1D, POLR1G, POLR2F, POLR2L, POLR2M, POLR3A, POLR3C, POLR3D, POLR3E, POLR3F, POLR3G, POLR3GL, POM121, POMP, PON2, PPIH, PPIL2, PPIL3, PPL, PPM1D, PPM1E, PPM1G, PPM1J, PPM1M, PPP1R13B, PPP1R26, PPP1R7, PPP4R2, PPP6R3, PPT1, PRDX5, PRELID1, PREP, PRIMPOL, PRKAR1A, PRKX, PRM3, PRPF18, PRPF39, PRPF40B, PRR15, PRSS23, PRSS37, PRX, PSKH1, PSMA1, PSMA3, PSMA4, PSMA7, PSMA8, PSMB1, PSMB10, PSMB11, PSMB2, PSMB6, PSMB8, PSMB9, PSMC1, PSMC3, PSMC4, PSMC6, PSMD11, PSMD14, PSMD8, PSME3, PSME3IP1, PSMG1, PSMG2, PSRC1, PTGDS, PTGES, PTGES2, PTGS1, PTH1R, PTHLH, PTK6, PTOV1, PTPMT1, PTPN13, PTPN18, PTPN2, PTPN20, PTPN22, PTPRE, PVALB, PXK, PXT1, QTRT1, R3HDM4, RAB11FIP2, RAB11FIP3, RAB3IP, RABEP2, RABL6, RACGAP1, RAD1, RAD17, RAD21L1, RAD23A, RAD23B, RAD9A, RAD9B, RALGAPA1, RANBP17, RANBP3, RANBP6, RANBP9, RANGRF, RASD1, RASL10A, RASL11A, RASSF2, RB1CC1, RBM48, RCHY1, RCN2, RDH14, REEP6, RERG, RETN, RETSAT, REV1, REXO1, RFWD3, RGN, RGS10, RGS12, RGS13, RGS17, RGS20, RGS22, RGS3, RGS7, RGS7BP, RGS9, RHBDD2, RHOB, RHOC, RHPN2, RIBC2, RIMBP3, RIOK1, RIPPLY1, RIPPLY2, RIPPLY3, RIT2, RITA1, RMDN3, RNASEH2C, RNF111, RNF126, RNF130, RNF146, RNF151, RNF169, RNF180, RNF187, RNF216, RNF34, RNF38, RNF43, RNF7, RNGTT, ROGDI, ROPN1, RP9, RPAIN, RPAP1, RPAP2, RPRD1A, RRM1, RRM2, RRM2B, RSBN1, RSPH1, RSPH4A, RSPO1, RSRC1, RUFY1, RUFY2, RUSC1, RYK, S100A1, S100A13, S100A16, S100A3, S100A4, S100A5, S100A6, S100B, S100PBP, SAC3D1, SACK1G, SAMD11, SAMSN1, SAPCD2, SASH3, SAXO6, SCAMP2, SCCPDH, SCGB1A1, SCNM1, SCO2, SCRN1, SDR39U1, SDR9C7, SEC13, SEC14L2, SEH1L, SELP, SEPHS1, SERAC1, SERGEF, SERPINB10, SERPINB3, SERPINB9, SERTAD3, SERTAD4, SESN1, SESN2, SESN3, SH2B1, SH2D3C, SH3BGRL2, SH3BGRL3, SH3BP4, SH3D19, SH3PXD2B, SHISA5, SHQ1, SIGMAR1, SIK2, SIVA1, SKAP2, SKIC3, SKIDA1, SLAIN2, SLC10A2, SLC11A2, SLC16A3, SLC25A19, SLC25A22, SLC25A42, SLC29A2, SLC2A9, SLC30A1, SLC30A5, SLC50A1, SLC5A5, SLC67A1, SLC7A5, SLC7A6OS, SLFN5, SLX1A, SLX4, SMAGP, SMAP2, SMCR8, SMOX, SMPX, SMTN, SMTNL1, SMUG1, SNAP23, SNAPIN, SNCAIP, SNCB, SNF8, SNRK, SNRNP25, SNRNP27, SNRNP40, SNRNP48, SNTG1, SNX10, SNX15, SNX20, SNX27, SNX6, SOD3, SORBS1, SORBS3, SORT1, SPAG1, SPAG16, SPAG17, SPAG8, SPARC, SPATA13, SPATA2, SPATA22, SPATA24, SPATA3, SPATA33, SPDL1, SPDYA, SPECC1, SPEG, SPG11, SPG21, SPIDR, SPMAP2, SPMIP6, SPMIP9, SPOPL, SPR, SPRN, SPRYD4, SPTBN4, SRGAP2, SSBP2, SSBP3, SSH1, SSH3, SSNA1, SSX2IP, STAMBP, STC1, STK17B, STK24, STK35, STK38, STK39, STK40, STON2, STOX1, STPG1, STRA8, STRIP1, STUB1, STX5, STXBP4, SUGT1, SUN2, SUN3, SUN5, SVIL, SWI5, SWSAP1, SYAP1, SYCE1, SYCE1L, SYCE2, SYCE3, SYCP2, SYMPK, SYN1, SYNE1, SYNE3, SYNE4, SYNPO2L, SYTL2, SYTL4, SYVN1, TACC2, TACSTD2, TAGLN3, TALDO1, TAMALIN, TATDN1, TATDN3, TAX1BP3, TBATA, TBC1D20, TBC1D4, TBCB, TC2N, TCEAL3, TCEAL8, TDP1, TDRP, TECR, TEKT1, TEKT2, TEKT3, TEKT4, TEKT5, TENM1, TENM2, TENM4, TESC, TESK2, TESPA1, TEX11, TEX12, TEX15, TEX35, TFPI2, TGS1, TH, THEMIS, THEMIS2, THNSL1, THRSP, TIMM13, TIMM50, TIMMDC1, TIMP3, TIPIN, TJAP1, TJP3, TKTL1, TMC6, TMC8, TMCO2, TMCO6, TMEM109, TMEM161A, TMEM176B, TMEM18, TMEM190, TMEM201, TMEM38A, TMEM43, TMEM44, TMEM53, TMEM89, TMEM8B, TMEM97, TMOD1, TMUB1, TMX1, TNFAIP1, TNIK, TNIP1, TNK2, TNMD, TNNI2, TNP1, TNP2, TOLLIP, TOMM34, TOP1MT, TOP2B, TOR1A, TOR1AIP2, TOR1B, TP53INP1, TP53INP2, TP53TG5, TPP2, TPRKB, TRAF4, TRAK1, TRAK2, TREX1, TREX2, TRH, TRIM45, TRIM63, TRIM7, TRIT1, TRMT5, TRMT6, TRMT61A, TRNP1, TRO, TRPC7, TSGA10, TSPO, TSSK2, TTBK2, TTC21B, TTC5, TTN, TUBA1A, TUBA3C, TUBB2A, TUBB2B, TUBB3, TUBB4A, TUBB6, TUBD1, TUBGCP5, TXLNG, TXN2, TXNDC2, TXNDC9, TXNIP, TXNL4A, TXNL4B, TXNRD1, TXNRD3, TYR, TYRO3, TYW1, UACA, UBA3, UBA5, UBASH3A, UBASH3B, UBD, UBE2D3, UBE2O, UBE2S, UBE2T, UBE2V2, UBE2W, UBE2Z, UBE3B, UBE3C, UBE4B, UBIAD1, UBLCP1, UBN2, UBOX5, UBQLN1, UBQLN2, UBQLN4, UBXN1, UBXN2B, UBXN4, UBXN6, UBXN7, UCHL1, UCHL3, UCKL1, UFM1, UFSP2, UGDH, UNC45A, UPRT, UQCC2, URGCP, USP1, USP11, USP15, USP18, USP19, USP2, USP25, USP26, USP28, USP31, USP37, USP39, USP4, USP44, USP47, USP48, USP8, USPL1, UTRN, UVSSA, VBP1, VEZT, VGLL4, VLDLR, VPS25, VPS36, VPS37A, VRK3, WARS1, WBP1, WBP4, WDFY1, WDFY3, WDR12, WDR13, WDR18, WDR26, WDR27, WDR4, WDR48, WDR55, WDR6, WDR62, WDTC1, WEE1, WEE2, WHR1, WIPI2, WTAP, WWC2, WWP1, XAF1, XPO4, XPO6, XPO7, XRCC4, XRRA1, YPEL1, YPEL2, YPEL3, YPEL4, ZBP1, ZFTRAF1, ZMPSTE24, ZPBP, ZPBP2
